Gene lists read by software from the paper's tables and supplementary files (Rummagene). Names were converted to human gene symbols, whatever the organism studied; row order is not kept.

Genes (33): ARNT, BNIP3L, CDH5, DAGLA, EHBP1, EPAS1, ESD, FOXM1, FZD1, GALNT10, GALNT4, GIPC2, KCNN4, LEPROTL1, MAOB, MAPT, MOXD1, NRP1, PDGFD, PHYH, PRKAA2, RGS5, ROR2, SERPINA3, SLC4A3, SLC4A4, SPRYD7, ST13, STK32B, TCEA3, TLR3, UNG, VCAM1
Column: kca-2-kca170021.nxml--Genes
Caption: from ccB cohort and the remaining 24 genes were derived from the ccA cohort (**Table 1**)  ClearCode34 genesMAPTSTK32BFZD1RGS5GIPC2PDGFDEPAS1MAOBCDH5TCEA3LEPROTL1BNIP3LEHBP1VCAM1PHYHPRKAA2SLC4A4ESDTLR3NRP1C11orf11ST13ARNTC13orf1SERPINA3SLC4A3MOXD1KCNN4ROR2FLJ23867FOXM1UNG2GALNT10GALNT4

Paper: PMC6176730
